Paper: PMC8543173
Gene lists read by software from the paper's tables and supplementary files (Rummagene). Names were converted to human gene symbols, whatever the organism studied; row order is not kept.

Column: f1000research-9-119947.nxml--gene
Caption: thalamus or subcoeruleus nucleus. The results from the gene expression data are summarized in **Table 2**  Expression summary of key genes in the hypothalamus, dorsal thalamus, nucleus subcoeruleus and ponsAGERBHLHE41CACNA1CCAMK1DHMGB1
Genes (5): HMGB1, AGER, CACNA1C, CAMK1D, BHLHE41
